Paper: PMC8131100
Gene lists read by software from the paper's tables and supplementary files (Rummagene). Names were converted to human gene symbols, whatever the organism studied; row order is not kept.

Column: elife-62589-fig4-data1.xlsx-Figure_3-source_data_1-Gene
Caption: Source data for Figure 4
Genes (110): AARS1 ADGRG1 AGL APBB2 ARHGEF2 ARID5B BAD CASP3 CASP7 CAST CBR1 CBR3 CCNA1 CDC25A CDK4 CEBPD CISD1 COASY CREB1 CTNNAL1 CXCL2 CXCR4 DCK DDX42 DENND2D DFFB DHRS7 DIPK1A DNAJB6 DYNLT3 EIF4EBP1 EPHA3 ETFB FAM20B FBXO11 FDFT1 FHL2 FKBP4 FOXJ3 GFPT1 GNAS GNB5 GNPDA1 GPATCH8 HMOX1 HPRT1 IGF2R KIF2C LOXL1 LRP10 LSM6 LYN LYPLA1 MALT1 MCUR1 MEF2C MELK MOK MPC2 MRPL12 MRPL19 MTF2 MUC1 MYLK NFATC4 NNT NOSIP NPEPL1 NUCB2 NUDCD3 P4HA2 PAF1 PAK4 PAX8 PDHX PHKG2 PLSCR1 POLE2 PPIC PRR7 PSMD4 RAB11FIP2 RAB21 RAP1GAP RBKS RBM6 RELB RFC5 RNMT RPA3 RUVBL1 S100A13 SACM1L SCARB1 SDHB SLC35B1 SOCS2 SPEN STAT3 TFAP2A TICAM1 TIMELESS TIPARP TMEM109 TP53BP2 TRAM2 TRIB3 UBE3C WFS1 ZNF586

Column: elife-62589-fig4-data1.xlsx-Figure_3-source_data_1-Cerebral_Blood_Flow
Caption: Source data for Figure 4
Genes (26): CCNA1 CEBPD CTNNAL1 CXCR4 DCK DHRS7 FKBP4 GNAS GNB5 GNPDA1 GPATCH8 LYPLA1 MALT1 MEF2C NOSIP PAF1 PLSCR1 POLE2 PSMD4 RBKS RPA3 S100A13 SPEN TMEM109 TP53BP2 WFS1

Column: elife-62589-fig4-data1.xlsx-Figure_3-source_data_1-Amyloid-β
Caption: Source data for Figure 4
Genes (18): CASP3 CISD1 DDX42 FAM20B FOXJ3 GFPT1 LRP10 MRPL19 NPEPL1 NUDCD3 PRR7 RBM6 SDHB STAT3 TFAP2A TIPARP TRIB3 ZNF586

Column: elife-62589-fig4-data1.xlsx-Figure_3-source_data_1-Functional_Activity
Caption: Source data for Figure 4
Genes (12): AGL APBB2 ARHGEF2 EIF4EBP1 HPRT1 KIF2C MCUR1 NNT PAK4 RAB11FIP2 RELB STAT3

Column: elife-62589-fig4-data1.xlsx-Figure_3-source_data_1-Glucose_Metabolism
Caption: Source data for Figure 4
Genes (18): AARS1 ADGRG1 ARID5B CBR1 CCNA1 DNAJB6 ETFB IGF2R KIF2C LOXL1 LSM6 MOK MRPL12 NUCB2 RAB21 SLC35B1 SOCS2 TRAM2

Column: elife-62589-fig4-data1.xlsx-Figure_3-source_data_1-Grey_Matter_Density
Caption: Source data for Figure 4
Genes (17): CAST CBR3 CREB1 DENND2D DFFB DYNLT3 EPHA3 FBXO11 FHL2 IGF2R LYN MUC1 PAX8 PPIC RFC5 RUVBL1 TP53BP2

Column: elife-62589-fig4-data1.xlsx-Figure_3-source_data_1-Tau
Caption: Source data for Figure 4
Genes (25): BAD CASP7 CDC25A CDK4 COASY CXCL2 DIPK1A FAM20B FDFT1 HMOX1 MELK MPC2 MTF2 MYLK NFATC4 P4HA2 PDHX PHKG2 RAP1GAP RNMT SACM1L SCARB1 TICAM1 TIMELESS UBE3C

Column: elife-62589-supp2.xlsx-Sheet1-Gene_Symbol
Caption: of the information in the whole human transcriptome across a diversity of tissue types (**Supplementary file 2**)  List of 976 genes used in this study
Genes (975): AARS1 ABCB6 ABCC5 ABCF1 ABCF3 ABHD4 ABHD6 ABL1 ACAA1 ACAT2 ACBD3 ACD ACLY ACOT9 ADAM10 ADAT1 ADGRE5 ADGRG1 ADH5 ADI1 ADO ADRB2 AGL AKAP8 AKAP8L AKR7A2 AKT1 ALAS1 ALDH7A1 ALDOA ALDOC AMDHD2 ANKRD10 ANO10 ANXA7 APBB2 APOE APP APPBP2 ARFIP2 ARHGAP1 ARHGEF12 ARHGEF2 ARID4B ARID5B ARL4C ARNT2 ARPP19 ASAH1 ASCC3 ATF1 ATF5 ATF6 ATG3 ATMIN ATP11B ATP1B1 ATP2C1 ATP6V0B ATP6V1D AURKA AURKB AXIN1 B4GAT1 BACE2 BAD BAG3 BAMBI BAX BCL2 BCL7B BDH1 BECN1 BHLHE40 BID BIRC2 BIRC5 BLCAP BLMH BLTP2 BLVRA BMP4 BNIP3 BNIP3L BPHL BRCA1 BTK BUB1B BZW2 C2CD2 C2CD2L C2CD5 C5 CAB39 CALM3 CALU CAMSAP2 CANT1 CAPN1 CARMIL1 CASC3 CASK CASP10 CASP2 CASP3 CASP7 CAST CAT CBLB CBR1 CBR3 CCDC85B CCDC86 CCDC92 CCL2 CCNA1 CCNA2 CCNB1 CCNB2 CCND1 CCND3 CCNE2 CCNF CCNH CCP110 CD320 CD40 CD44 CD58 CDC20 CDC25A CDC25B CDC42 CDC45 CDCA4 CDH3 CDK1 CDK19 CDK2 CDK4 CDK5R1 CDK6 CDK7 CDKN1A CDKN1B CDKN2A CEBPA CEBPD CEBPZ CEMIP2 CENPE CEP57 CERK CETN3 CFLAR CGRRF1 CHAC1 CHEK1 CHEK2 CHERP CHIC2 CHMP4A CHMP6 CHN1 CHP1 CIAO3 CIAPIN1 CIRBP CISD1 CLIC4 CLPX CLSTN1 CLTB CLTC CNDP2 CNOT4 CNPY3 COASY COG2 COG4 COG7 COL1A1 COL4A1 COPB2 COPS7A COQ8A CORO1A CPNE3 CPSF4 CREB1 CREG1 CRELD2 CRK CRKL CRTAP CRYZ CSK CSNK1A1 CSNK1E CSNK2A2 CSRP1 CTNNAL1 CTNND1 CTSD CTSL CTTN CXCL2 CXCR4 CYB561 CYCS CYTH1 DAG1 DAXX DCK DCTD DCUN1D4 DDB2 DDIT4 DDR1 DDX10 DDX42 DECR1 DENND2D DERA DFFA DFFB DHDDS DHRS7 DHX29 DIPK1A DLD DMAC2L DMTF1 DNAJA3 DNAJB1 DNAJB2 DNAJB6 DNAJC15 DNM1 DNM1L DNMT1 DNMT3A DNTTIP2 DPH2 DRAP1 DSG2 DUSP11 DUSP14 DUSP22 DUSP3 DUSP4 DUSP6 DYNLT3 DYRK3 E2F2 EAPP EBNA1BP2 EBP ECD ECH1 EDEM1 EDN1 EED EFCAB14 EGF EGFR EGR1 EIF4EBP1 EIF4G1 EIF5 ELAC2 ELAVL1 ELOVL6 ELP1 EML3 ENOPH1 ENOSF1 EPB41L2 EPHA3 EPHB2 EPN2 EPRS1 ERBB2 ERBB3 ERO1A ETFB ETS1 ETV1 EVL EXOSC4 EXT1 EZH2 FAH FAIM FAM20B FAS FASTKD5 FAT1 FBXL12 FBXO11 FBXO21 FBXO7 FCHO1 FDFT1 FEZ2 FGFR2 FGFR4 FHL2 FIS1 FKBP14 FKBP4 FOS FOSL1 FOXJ3 FOXO3 FOXO4 FPGS FRS2 FSD1 FUT1 FYN FZD1 FZD7 G3BP1 GAA GABPB1 GADD45A GADD45B GALE GAPDH GARRE1 GATA2 GATA3 GDPD5 GET1 GFOD1 GFPT1 GFUS GHR GLI2 GLOD4 GLRX GMNN GNA11 GNA15 GNAI1 GNAI2 GNAS GNB5 GNPDA1 GOLT1B GPATCH8 GPC1 GPER1 GRB10 GRB7 GRN GRWD1 GSTM2 GSTZ1 GTF2A2 GTF2E2 GTPBP8 H2AZ2 H2BC12 H2BC21 HACD3 HADH HAT1 HDAC2 HDAC6 HDGFL3 HEATR1 HEBP1 HERC6 HERPUD1 HES1 HIF1A HK1 HLA-DMA HLA-DRA HMG20B HMGA2 HMGCR HMGCS1 HMOX1 HOMER2 HOOK2 HOXA10 HOXA5 HPRT1 HS2ST1 HSD17B10 HSD17B11 HSPA1A HSPA4 HSPA8 HSPB1 HSPD1 HTATSF1 HTRA1 HYOU1 IARS2 ICAM1 ICAM3 ICMT ID2 IDE IER3 IFNAR1 IFRD2 IGF1R IGF2BP2 IGF2R IGFBP3 IGHMBP2 IKBKB IKBKE IKZF1 IL13RA1 IL1B IL4R ILK INPP1 INPP4B INSIG1 INTS3 IPO13 IQGAP1 ISOC1 ITFG1 ITGAE ITGB1BP1 ITGB5 JADE2 JMJD6 JUN KAT6A KAT6B KCNK1 KCTD5 KDELR2 KDM3A KDM5A KDM5B KEAP1 KHDC4 KIAA0753 KIF14 KIF20A KIF2C KIF5C KIFBP KIT KLHDC2 KLHL21 KLHL9 KTN1 LAGE3 LAMA3 LAP3 LBR LGALS8 LGMN LIG1 LIPA LOXL1 LPAR2 LPGAT1 LRP10 LRPAP1 LRRC41 LSM5 LSM6 LSR LYN LYPLA1 LYRM1 MACF1 MALT1 MAMLD1 MAN2B1 MAP2K5 MAP3K4 MAP4K4 MAP7 MAPK13 MAPK1IP1L MAPK9 MAPKAPK2 MAPKAPK3 MAPKAPK5 MAST2 MAT2A MBNL1 MBNL2 MBOAT7 MBTPS1 MCM3 MCOLN1 MCUR1 ME2 MEF2C MELK MEST METRN MICALL1 MIF MINDY1 MKNK1 MLEC MLLT11 MMP1 MMP2 MNAT1 MOK MPC2 MPZL1 MRPL12 MRPL19 MRPS16 MRPS2 MSH6 MSRA MTA1 MTERF3 MTF2 MTFR1 MTHFD2 MUC1 MVP MYBL2 MYC MYCBP MYCBP2 MYL9 MYLK MYO10 NCAPD2 NCK1 NCK2 NCOA3 NENF NET1 NFATC3 NFATC4 NFE2L2 NFIL3 NFKB2 NFKBIA NFKBIB NFKBIE NGRN NIPSNAP1 NISCH NIT1 NMT1 NNT NOL3 NOLC1 NOS3 NOSIP NOTCH1 NPC1 NPDC1 NPEPL1 NPRL2 NR1H2 NR2F6 NR3C1 NRAS NRIP1 NSDHL NT5DC2 NUCB2 NUDCD3 NUDT9 NUP133 NUP62 NUP85 NUP88 NUP93 NUSAP1 NVL ORC1 OXA1L OXCT1 OXSR1 P4HA2 P4HTM PACSIN3 PAF1 PAFAH1B1 PAFAH1B3 PAICS PAK1 PAK4 PAK6 PAN2 PARP1 PARP2 PAX8 PCBD1 PCCB PCK2 PCM1 PCMT1 PCNA PDGFA PDHX PDIA5 PDLIM1 PDS5A PECR PEX11A PFKL PGAM1 PGM1 PGRMC1 PHGDH PHKA1 PHKB PHKG2 PIGB PIH1D1 PIK3C2B PIK3C3 PIK3CA PIK3R3 PIK3R4 PIN1 PIP4K2B PKIG PLA2G15 PLA2G4A PLCB3 PLEKHJ1 PLEKHM1 PLK1 PLOD3 PLP2 PLS1 PLSCR1 PLSCR3 PMAIP1 PMM2 PNKP PNP POLB POLD4 POLE2 POLG2 POLR1C POLR2I POLR2K POP4 PPARD PPARG PPIC PPIE PPOX PPP1R13B PPP2R3C PPP2R5A PPP2R5E PRAF2 PRCP PRKACA PRKAG2 PRKCD PRKCH PRKCQ PRKX PROS1 PRPF4 PRR15L PRR7 PRSS23 PRUNE1 PSIP1 PSMB10 PSMB8 PSMD10 PSMD2 PSMD4 PSMD9 PSME1 PSME2 PSMF1 PSMG1 PSRC1 PTGS2 PTK2 PTK2B PTPN1 PTPN12 PTPN6 PTPRC PTPRF PTPRK PUF60 PWP1 PXN PYCR1 PYGL RAB11FIP2 RAB21 RAB27A RAB31 RAB4A RAC2 RAD51C RAD9A RAE1 RAI14 RALA RALB RALGDS RAP1GAP RASA1 RB1 RBKS RBM15B RBM34 RBM6 REEP5 RELB RFC2 RFC5 RFNG RFX5 RGS2 RHEB RHOA RNF167 RNH1 RNMT RNPS1 RPA1 RPA2 RPA3 RPIA RPL39L RPN1 RPP38 RPS5 RPS6 RPS6KA1 RRAGA RRP12 RRP1B RRP8 RRS1 RSU1 RTN2 RUVBL1 RXYLT1 S100A13 S100A4 SACM1L SATB1 SCAND1 SCARB1 SCCPDH SCP2 SCRN1 SCYL3 SDHB SENP6 SERPINE1 SESN1 SFN SGCB SH3BP5 SHB SHC1 SIRT3 SKIC2 SKIC8 SKP1 SLC11A2 SLC1A4 SLC25A13 SLC25A14 SLC25A4 SLC25A46 SLC27A3 SLC2A6 SLC35A1 SLC35A3 SLC35B1 SLC35F2 SLC37A4 SLC5A6 SLC75A1 SMAD3 SMARCA4 SMARCC1 SMARCD2 SMC1A SMC3 SMC4 SMNDC1 SNAP25 SNCA SNX11 SNX13 SNX6 SNX7 SOCS2 SORBS3 SOX2 SOX4 SPAG4 SPAG7 SPDEF SPEN SPP1 SPR SPRED2 SPTAN1 SPTLC2 SQOR SQSTM1 SRC SSBP2 ST3GAL5 ST6GALNAC2 ST7 STAMBP STAP2 STAT1 STAT3 STAT5B STIMATE STK10 STK25 STMN1 STUB1 STX1A STX4 STXBP1 STXBP2 SUPV3L1 SUV39H1 SUZ12 SYK SYNE2 SYNGR3 SYPL1 TARBP1 TATDN2 TBC1D31 TBC1D9B TBP TBPL1 TBX2 TBXA2R TCEA2 TCEAL4 TCERG1 TCFL5 TCTA TCTN1 TENT4A TERF2IP TERT TES TESK1 TEX10 TFAP2A TFDP1 TGFB3 TGFBR2 THAP11 TIAM1 TICAM1 TIMELESS TIMM17B TIMM22 TIMM9 TIMP2 TIPARP TJP1 TLCD3A TLE1 TLK2 TLR4 TM9SF2 TM9SF3 TMCO1 TMED10 TMEM109 TMEM50A TMEM97 TNFRSF21 TNIP1 TOMM34 TOMM70 TOP2A TOPBP1 TOR1A TP53 TP53BP1 TP53BP2 TPD52L2 TPM1 TRAK2 TRAM2 TRAP1 TRAPPC3 TRAPPC6A TRIB1 TRIB3 TRIM13 TRIM2 TSC22D3 TSEN2 TSKU TSPAN3 TSPAN4 TSPAN6 TWF2 TXLNA TXNDC9 TXNL4B TXNRD1 UBE2A UBE2C UBE2J1 UBE2L6 UBE3B UBE3C UBQLN2 UBR7 UFM1 UGDH USP1 USP14 USP22 USP6NL USP7 UTP14A VAPB VAT1 VAV3 VDAC1 VGLL4 VPS28 VPS72 WASF3 WASHC4 WASHC5 WDR7 WDTC1 WFS1 WIPF2 XBP1 XPNPEP1 XPO7 YKT6 YME1L1 YTHDF1 ZBTB35 ZDHHC6 ZFP36 ZMIZ1 ZMYM2 ZNF274 ZNF318 ZNF395 ZNF451 ZNF586 ZNF589 ZW10

Column: elife-62589-fig3-data1.xlsx-Figure_3-source_data_1-Gene
Caption: Source data for Figure 3
Genes (8): BIRC5 C5 CASP10 GNA15 LSM6 PLSCR3 SESN1 TSKU
